Paper: PMC4954754
Source: Rummagene, which extracts columns of genes from supplementary tables. Genes are given as human symbols even where the study used another organism, and not in the table's order.

Column: elife-15550-fig3-figsupp1-data1.xlsx-HSF1_Genes-Unnamed_12
Caption: Excel spreadsheet describing the RNA-seq data used to prepare Figure 3—figure supplement 1A–K.This spreadsheet contains 4 tabs including a Table of Contents, RNA-seq FC Tg 132 147 263 ATF6, HSF1 genes, and oxidative stress genes.DOI: http://dx.doi.org/10.7554/eLife.15550.013
Genes (945): AHSA1 TMED7 TRUB2 CDCA4 EAF1 MPV17L2 PPRC1 KDSR TXN DCAF12 ANAPC7 SYAP1 MOSPD1 ECE2 TMEM97 RBM47 PLOD3 BAMBI UTP14A LDHA ATL3 SMARCA1 KLHL25 PDE9A WASF2 TOM1L2 MESD DIAPH1 BLOC1S1 TUT1 PVR ZFAND2A RPUSD4 KPNA6 ARL4C MORN4 KRT18 ZNF589 ALDH3A2 RFWD3 TMEM132A EFHD1 SOD1 DNAJC3 CYP51A1 HERPUD1 SRPRB WDR82 NUDT19 GINS3 FOXF2 KANSL3 NLE1 RDH10 TRMT10C GK PHYH WBP2 XBP1 TSEN2 CNBP MRM2 POLR3G BST2 YWHAG ANXA2 KLF9 SMPD1 AAR2 HSPB8 CAP2 HMOX1 WASF3 NOLC1 PDCD7 WNT5A VDAC1 PGRMC1 H1-3 ALG2 PDLIM1 TSPYL4 NADK DDX28 TBL2 ZFAND1 RCC1 COL6A1 CHKA CCND3 UCHL1 TRIM25 DRG1 MAOA CYCS LMAN1 SUOX NSDHL PPIC ST13 LRATD2 FDXR PPID RFPL2 SLC12A7 KHDRBS1 DNMT3B DEDD2 SARAF LATS1 PM20D2 PTPRS FKBP4 NUCB1 GLA TMSB4X BUB3 SKIDA1 HSP90B1 BAG5 KATNAL2 TNFRSF10D CDV3 MCM4 RABGGTB RFTN1 GLDC CLK1 NOC2L PPIF UBE2G2 IER5 ODR4 UBAP2L DNAJB11 MAX WDR77 TRIM26 LAP3 ECH1 SH3KBP1 ODC1 HRAS TBX3 PAQR6 TCHH MGAT5 UNC119B FOXO3 ISCA1 TGFBR3 MGST3 PTP4A2 NT5C3A MICAL1 SPIN4 ANXA1 FBXO45 BLVRB RBBP7 JOSD1 BAG3 RGMB PSME3 SNX25 C2orf68 MTCL1 GATAD2A ZNF770 PRDX1 JMJD6 DFFA GSR DBP DUSP1 FKBP14 CNTN1 SURF6 ZBED4 ALDH1A2 RPS6KB1 ADM C1D USP36 CPSF7 HEBP1 CYP39A1 SERP1 MYH14 TMPO RNF8 CHRNA5 UBE2G1 RPS26 CACUL1 SLFN11 TOMM20 MTCH1 MTAP IFI27L2 TPP1 BTN2A2 ZBTB18 PGRMC2 OARD1 COX20 OPTN CAMK2G YARS1 MBNL2 SYNCRIP RAI14 GLUL JPT1 KIF20A MRPS30 NAPG CCT4 IFT22 TCF25 ATRNL1 DDX19A ZNF317 PLAGL2 TMEM248 MARCKSL1 PPFIA3 KLHL42 ADO MKNK1 PSAT1 TXNRD1 MRPL30 HYOU1 CCS YTHDF1 TCTN1 SRP14 CCT3 IL17D KCTD10 MITD1 SLC22A17 NES HSPH1 ORC6 KDM2B SLC35F2 HNRNPDL BID SLC16A2 PDCD2 ELK4 MYD88 NDUFAF4 SNRPA1 EMC8 PPA1 SLIT2 CTPS2 APH1B GGA2 FAM228B PABPC1 HNRNPA3 ARF6 BCOR ABCC5 SMCR8 WWC1 MSRB2 PICALM SLC38A1 SF3A1 MIF4GD DNAJB4 CEP83 S100A10 NPTX1 TARS3 YBEY MAP3K3 NOTCH1 TEX10 PTCD3 COA7 SPINDOC SBNO1 COPS3 RNF34 ASL LRRC59 P4HB DDIT4 FBF1 TENT4A UPRT SEC11A CDKN2C RRP1B CCHCR1 ZC3H15 SOCS7 ARIH2 BMI1 SLC6A6 RCL1 GRPEL2 ARG2 RALBP1 CACFD1 CMTM4 UTP15 GPHRA ELAVL1 MTMR4 SLC37A3 GPRASP2 DUSP16 HSPB9 MCU DERL3 ALDH1B1 ZNF480 FYN LRRC42 TLE3 BYSL ATP6V0E2 MICA BTG1 ATP9A SPIRE1 ST3GAL6 ZNF621 LGALS1 UBE2B PHLPP2 MIEF1 EXOSC2 LIG1 SLC1A4 DTNA TSEN15 DLC1 HSPA1B SLC7A1 LOC728392 SNX5 BHLHE40 HSPA6 DPH5 FBLN5 CPSF6 HUS1 POLR3H TFAP2A CCT7 PKIG CENPO AIF1L DNAJB2 UBE2N LRRC20 TPBG ESYT1 HYPK PTGES3 PRPF38B SMPD4 PPM1G NIT1 MUTYH EIF2S3 MMGT1 GYG1 SLC1A5 EIF3J DYNLL1 SMARCC1 PDE12 AK4 B3GLCT EXOSC3 ZNF587B ADGRG6 CANX CCDC127 MRPL50 RNF214 YWHAB HK2 OSTM1 TNFRSF11A FAM229B ZDHHC7 TSLIG3A PRELID3B NPY ADCK2 MBOAT2 AUTS2 UBN1 TP53BP1 SLC25A19 CBR1 CAMKK2 WDR54 SH2D4A MAPK1IP1L FEN1 BPNT2 TMED2 TUBG1 SURF4 MAP4K1 PTRH2 HSPA13 RNASEH2A VGLL4 PAFAH1B2 SERPINH1 HCCS PARP12 ADCY7 CDC37 BRD7 AP1S2 RRS1 LARP1 SFXN1 SRSF3 PAGR1 TPT1 H4C3 AKAP1 PRMT2IP URB2 UQCRFS1 ZBTB24 BICD2 DENND6A CHERP ENOPH1 CA2 MRRF FZD8 CRELD2 HSPA9 PDZRN3 NXT1 NCBP2 KLHL12 CREB3L4 ZCCHC12 PSEN1 OGFOD1 NIP7 DOLK GRHL1 RSL24D1 TIMM9 RIMOC1 UFM1 UNKL SELENOW PHF8 C17orf67 CCND2 FHL2 MKKS KLHL21 NFKB2 KCTD15 SQSTM1 RHBDD2 HOXA10 SRRD H3C11 RCN1 TRIB1 P4HA2 BAG2 SEMA6A COL1A1 METTL8 SLC35B2 PGF ATP1B1 UBC ZBTB2 TACC3 DNAJB9 PDIA4 EPHX1 ABCF2 USP30 GART ZNF398 MRPS6 CLU UPF3B PAX6 SLC67A2 PMP22 EGFL8 THUMPD3 SERBP1 TEX261 RBM15B DCAF16 SUGT1 ATP2A2 MRPL18 LRRC8B VMA21 RBM38 NUDC EEF1E1 SF3A3 NGRN TTC13 FRAT2 GLB1L3 TSTD1 PITX2 FXR1 GCLM CALB1 RAB29 DHCR7 SPTBN2 TAF1D SDK2 ICOSLG PCBD1 STOX1 GSPT1 TMEM43 CDK3 PRDX6 PRSS16 BEX2 HSP90AA1 APP HSPD1 PTP4A1 ANP32A ZNF749 WRAP53 THYN1 SLC25A32 RPN1 SIRPA PMVK LINGO1 LYRM4 CRYAB SH3GL3 OFD1 POU3F2 C12orf75 MORF4L2 MARCKS WTAP RC3H1 G3BP2 GATA6 KCTD12 MKNK2 FAM171A1 ZIC2 GAS1 MRPS35 DDX23 GNPNAT1 ETS2 PIP5K1A SEZ6L BCAP31 PNO1 RIOK1 ASB7 DDAH2 CCNO HDIP1 HNRNPR CLCN5 POM121 NAA15 CSNK2A1 RAB17 GPBP1 DNAJB1 HHAT APOBEC3B RAB39A MSL3 ELOVL5 MRTO4 ATXN7L3B SLC33A1 UBAP2 MTHFD2 NUAK1 CKS1B RHOB USP7 HIBCH DDX3X TRIB2 TDRP NME6 NR1D2 MYL5 TNRC6C ETF1 CA12 CHMP2A CCNYL1 PDE6D OTUD3 VMP1 SEPHS2 ZNF207 CRIP2 KPNB1 TIMCC VKORC1L1 UBXN8 GAMT RFLNB ZNF275 CCNA2 ZNF747 HOXB9 UBIAD1 NFX1 TTF2 DNAJB6 UBL5 RUNX1T1 IDH2 CCDC86 SOX4 ACTR3B FADS1 CDK18 PIK3R3 SPA17 AMOT FAM149A DCAF17 CCN1 CIAO1 HSPE1 SMARCA2 STK35 AAMDC DPYSL2 CDC25A NCBP3 ARHGEF7 UCK2 TRMT10B TATDN2 HSPA1L GPBP1L1 EGLN1 TMEM37 SCO1 PRPS2 ABRACL DCUN1D5 HHEX TERF1 MLLT11 BACE2 NAA20 CCDC137 RALGDS TCEAL9 SSR3 ZNF711 ZNF35 POLR1C HBA2 AATF RPL7L1 ZNF850 HUNK PPM1N RDH14 SNW1 JAM3 MERTK PGAM1 HSPB1 SQOR ZFP36L2 SH3BGR INTS10 FAM216A PLEKHA3 MORC4 PRMT2 TFAM WDR43 TRO SGSM3 MEX3D TRIP13 JSRP1 FASTKD5 APOBEC3F RTN1 PPP1R15A ZSWIM7 PEX5 ULBP2 MSL2 MRPS23 RPIA ANAPC16 SLC23A2 FOXQ1 EFEMP1 EIF1AX SORD PISD TMEM138 PLD6 UBE2H VPS29 TIMP2 SDSL ITPKC IMMP2L EPS15L1 CETN3 USP11 ZNF281 RELA IMP4 HOXA9 NR2F2 BCL7A BMP2 CHORDC1 AGBL5 LYAR GALNT3 STC2 SPR ZNF511 PRAME NUCLEOLIN GPHRB BTBD3 POM121C CNOT11 ITGB3BP MSX1 PGK1 STK24 DHX33 HSPA4L CCDC117 H2AC8 GPATCH4 CYB5D1 NASP RRM2 ARPC1A JADE3 POLR3E TMEM126A PRKD1 ATPAF2 MBOAT7 FOXA1 RPN2 HSPA12A DNAJA1 SLC12A2 LOC391322 NOP16 FAM53C FHL1 CACYBP SLC39A14 OSBPL1A FAM174A PLOD1 HINT2 NEO1 RSL1D1 DTX3 RBM12 MFAP3 TAP2 HIKESHI ATXN1L KIF26A NAT10 NOB1 FXYD6 IPO7 ALDH2 MTPN BFSP1 ANAPC13 POLR1D BPHL TENT4B TC2N TMEM50B IMMP1L CCND1 ZNF195 FBXL14 EFNB3 ENO2 MICB RAI2 LONRF2 ACTG1 UBE3D PI4K2B RPF2 ACTA2 STAT2 BMP4 HSP90AB1 NDUFA7 NSUN4 GFOD1 HSBP1 KCTD11 LMAN2L TAF5L PLIN3 TCP1 ZP3 ABCB1 NDRG1 AMIGO2 TOR1AIP2 RNF43 SOX2 ZFYVE9 BEX4 RUVBL2 RBM23 ACTRT3 IGF1R XPO5 IER5L TUBD1 ZCCHC14 PIBF1 FMR1 RUMY4 TMEM126B LARP1B PWP2 GSTZ1 SNX3 HSPA8 PGGHG XPO6 PPP2CA SOWAHC CASP7 YIPF1 HSPA1A MANF SLC22A5 SP2 CDKN1A PNP MRPS27 CENATAC CDK12 MLLT10 HAUS2 SCNM1 ADAP2 ERO1B TSEN34 ZNF503 EDEM2 ARMC9 CDC42EP1 MGST1 CYTH2 TP53INP1 POLR3K SEH1L UGDH ABHD16B NEIL2 POLR1G TIMP3 TTLL4 YPEL3 PTGFRN MAML1 MCOLN3 IFI35 XRCC1 PDPN SET FTL HERC4 UBAC2 SHPRH ENGASE PNPO UTP11 GADD45B HTATIP2 HOXB3 MYC TUB MLKL HSPA5 TADA2B PHF20 CHMP4A ORC2 ARHGAP22 RHPN2 TRIML2 SLC7A11 CNN2 COPS7B RSAD1 HBA1 GOT2 PDIA3 PRKCSH CHSY1 SLC4A7 SULT1C2

Column: elife-15550-fig3-figsupp1-data1.xlsx-HSF1_Genes-Unnamed_18
Genes (1048): DEDD2 PARP12 MIF4GD CAMK2G HSPA5 SF3A1 MRRF LRRC8B IMP4 GSR TCP1 SLC30A6 ARHGAP22 MYC POM121C UBAC2 HSPA8 TMBIM1 PPM1N ALDH1B1 FOXO3 HSPA4L BHLHA15 TMEM41B THUMPD3 HBA2 PRMT2IP ZNF275 TARS3 LIG1 PGRMC1 NCBP3 BAG5 RNF43 NGRN RALGDS AKAP1 RFTN1 SELENOS RAI14 NOLC1 RPN2 ZP3 PTP4A2 JPT1 FKBP14 SURF4 ZC3HAV1 DRG1 PRDX6 RFWD3 MRPL18 TAX1BP3 TENT4A HHEX DERL3 TRIP13 BACH1 SELENOK GRHL1 PDIA3 YWHAG TBL2 MTCH1 WDR77 WTAP MRPS6 GAS1 FBLN5 TIMM9 G3BP2 ADO HINT2 LATS1 RBM47 MSL3 CHERP FBF1 MCOLN3 GINS3 RNF34 SEC11A BLVRB PMP22 ULBP2 PDCD7 TRUB2 CAT PPIC MBOAT2 ARMC9 NSUN4 CNTN1 SLC25A19 SRRD SLC1A5 HEXB SOCS7 SEL1L MRPS27 ETF1 ELOVL4 COPS3 FEN1 SGTA UBC PDIA4 AKAP17A ARIH2 SLC39A7 YARS1 PRKCSH MUTYH PRAME FOXF2 SH3BGR GATA6 CDK12 GPBP1 ZNF589 HTATIP2 PHYH TUT1 NDRG1 BCOR VMA21 HBA1 AGO1 AK4 MESD HMOX1 SULT1C2 UGGT1 MGAT5 YIPF1 H1-3 KPNB1 NAT10 ST3GAL6 TMEM43 MCFD2 ACBD3 JAM3 SEPHS2 TFDP2 OFD1 BID CACYBP SMARCA2 STK24 SRXN1 HCCS ZDHHC7 CKS1B TP53BP1 APOBEC3B DFFA ATP1B1 EGLN1 ELAVL1 TTC13 AIP ECE2 CDK2AP2 KDM2B ATF4 SPIRE1 UBIAD1 FXR1 MARCKSL1 CCND3 NIP7 GLB1L3 PSPC1 ZBTB8A SLC33A1 CCHCR1 WASF2 ATPAF2 TSPYL4 ARPC1A PDPN SLC39A14 TPT1 DDX28 SETD7 HOXA5 ACTR3B UBE3D RTN1 BPNT2 TMEM126A FHL1 MYO10 METTL15 ZFAND2A TCTN1 SF3A3 PDE9A SQOR LOC728392 FRAT2 HUNK DNAJB4 GART RCC1 NAA20 TAF5L CHMP4A PTPRS USP7 RSL24D1 ZNF587B LARP1B YPEL3 IDH1 CDV3 EFNB3 SLC38A1 DBP CCT4 NASP NLE1 PTGES3 RUMY4 NOP16 BAG2 SMCR8 OSBPL1A NPTX1 LARP1 KHDRBS1 LAP3 DNAJC10 TXNRD1 ARHGEF7 XBP1 CA12 RPF2 MAN1A1 NPY FAM149A XPO5 JOSD1 MAP3K3 POLR3H HSP90B1 GLUL PPA1 NEMP1 IMMP2L SLC35B2 ZNF621 BMP2 PRMT2 UBE2G1 CAP2 ALDH3A2 OPTN SLC12A2 BYSL GSTZ1 GFPT1 RCL1 CSNK2A1 CCT7 SNX3 IER5L MRTO4 RNASEH2A ASB7 PLIN3 NOB1 CDKN2C HSPA1A MYD88 TTC17 FOXA1 IDH2 CDCA4 SLC35F2 CLK1 HSPA6 GAMT ZBTB18 MAOA ISCA1 POLR1G ZNF35 CDK18 HSPA12A VDAC1 ADM MBOAT7 ST13 RIMOC1 TUBA1B ZFAND1 TUB PRPS2 CIAO1 DDX47 NOTCH1 DTX3 CENPO IGF1R BAMBI CERK DYNLL1 MORC4 ARG2 LYRM4 LGALS1 PDE6D PDCD2 PPP1R15B TMED10 RUVBL2 CASP7 TCEAL9 DOLK MFAP3 WWC1 UBAP2L SLC3A2 UGDH SETX RPL7L1 RDH14 POLR1D SERBP1 ATF3 DCAF17 DDX19A ADAP2 CLCN5 CHST3 PGGHG EDEM1 APOBEC3F STT3B RELA HSPB1 XPO6 ODC1 CENATAC BFSP1 TOR1AIP2 ALG2 FBXO45 SYNCRIP MACO1 VKORC1L1 GLDC TSLIG3A PSAT1 PGAM1 KIF26A ZFP36L2 TAF1D CCND2 SET HSPA1B LINGO1 EXOSC2 IER5 CYP39A1 UBAP2 LOC391322 IFRD1 TMEM50B TMEM200B CCND1 PTRH2 NR1D2 CALB1 ZNF480 ARF6 DLC1 MTHFD2 SCNM1 OARD1 SFXN1 TOMM20 DNAJC12 SRPRB AGBL5 PNPO ENO2 UQCRFS1 HSPA9 USP30 EFEMP1 CCN1 NHSL1 ERP44 NEIL2 WDR82 TNFRSF11A JSRP1 PABPC1 DCUN1D2 NADK CRELD2 CDC25A RALBP1 KLHL12 BCAP31 NOC2L C2orf68 MLKL ALDH2 CDC37 GPBP1L1 TSEN34 C17orf67 FXYD6 ABHD16B MLLT10 USP36 DIAPH1 SERPINH1 ZNF503 ZNF711 SLC37A3 NDUFA7 MLEC DNAJA1 ZNF398 RBM23 HYPK TRIB1 CRIP2 UBL5 DNAJB2 SNW1 PMVK MAPK1IP1L RNF8 SGSM3 CACFD1 DCAF16 CDRT4 PITX2 TMPO SPIN4 NEO1 MGST1 SORD GFOD1 ACTRT3 TRIM13 METTL8 RHOB SLC35D1 SOX2 EIF1AX ELOVL5 SLC23A2 STC2 MTPN TCF4 FAM53C IFT22 MORN4 HSBP1 CYP51A1 DDIT4 MYL5 DERL2 LRRC59 SNRPA1 FTL IFI27L2 RPS26 TATDN2 SDF2L1 HERC4 CYTH2 SUGT1 IPO7 CCDC47 COL1A1 CDK3 SBNO1 MPV17L2 MTMR4 ENOPH1 PJA2 MKKS HK2 PPID AAR2 UTP15 TRMT10B SLC7A1 KLHL21 PIP5K1A EDEM2 NIT1 MED13 SELENOW SEMA6A CLGN PAQR6 SLC7A11 ZFYVE9 PLEKHA3 NUCLEOLIN SSR2 PTGFRN RRP1B PISD AUTS2 ELK4 COX20 PM20D2 H2AC21 BEX4 ADCK2 SMARCA1 MRPL50 NUCB1 AAMDC TPBG ZNF749 OCLN ADAMTS1 RRM2 HSP90AB1 XRCC1 RAB39A NRP1 ATP6V0A2 PLOD3 SLC1A4 NCBP2 MOSPD1 POLR3K DDX3X ZC3H15 ABRACL GALNT3 BICD2 CAMKK2 FADS1 BTG1 ATP2A2 NES YTHDF1 DNAJC3 HNRNPR PI4K2B BTN2A2 HSP90AA1 ANAPC7 RC3H1 ADGRG6 DUSP1 MLLT11 STOX1 ENGASE MIEF1 NAA15 ALDH1A2 MANF TUBG1 GPT2 LPIN1 NT5C3A CCNA2 ORC6 BAG3 TIMP2 LMAN1 MYDGF DTNA WRAP53 SPTBN2 CEP83 USO1 PPP1R15A SDK2 RIOK1 ACTA2 PTP4A1 AHSA1 DPYSL2 TEX261 SURF6 TRMU TMEM248 ATL3 TSTD1 ASL PHF20 HSPB9 DNAJB1 ANAPC16 CHKA ATRNL1 HUS1 ANXA2 PHF8 SNX5 VMP1 ZCCHC14 TIMCC FAM216A SH3KBP1 SCO1 KDSR ZIC2 TMEM126B FAM229B NME6 TRO ARL4C KATNAL2 HYOU1 NDUFAF4 GADD45A FBXL14 MMGT1 ANXA1 MORF4L2 TGFBR3 UBE2B ACTG1 TMSB4X C12orf75 AMOT PAX6 CYB5D1 PEX5 B3GLCT CCT3 TEX10 CEBPG TMEM132A POLR3E TMED7 CANX TRIML2 CHORDC1 AP1S2 RDH10 H4C3 TTF2 HOXA10 UBN1 DDAH2 RAI2 PGK1 PPFIA3 RNF214 TNFRSF10B GNAZ CHMP2A IL17D DNAJB11 SMARCC1 SEC63 DCUN1D5 MTCL1 TACC3 SERP1 PIK3R3 ITGB3BP TUBD1 ZCCHC12 BUB3 GRPEL2 FMR1 CREB3L4 TRIM25 BRD7 SSR3 DDX56 GLA RSL1D1 MSRB2 GPRASP2 BTBD3 NXT1 CNOT11 MSX1 SLC67A2 CDC42EP1 PKIG NOP56 EAF1 POM121 CSGALNACT2 HBP1 UBXN8 STAT2 EMC8 RPIA CHRNA5 CCS INTS10 PVR SOD1 MICA SLFN11 TRIM26 PRSS16 CNBP MARCKS GID4 LYAR COL6A1 OTUD3 USP11 RGMB TCHH BLOC1S1 ZNF195 MCM4 FDXR LONRF2 SARAF FHL2 JMJD6 OSTC ABCB1 GYG1 MTAP TBX3 DHX33 HSPA1L MITD1 NAPG LMAN2L GRB10 HSPE1 MSL2 FZD8 RFLNB EEF1E1 LYSMD3 SRSF3 KCTD15 TRIB2 NANP ANAPC13 TRIP12 CYCS SYAP1 PNO1 GPATCH4 MCU EXOSC3 PTCD3 DNAJB6 KIF20A PCBD1 SLC6A6 TERF1 RBBP7 GSPT1 MAX TRMT10C RCN1 PLD6 CCDC86 SEC24C EIF2AK3 OGFOD1 WDR43 GPHRB APP GOLGB1 GOLPH3L HNRNPA3 SPR TXN PRELID3B GADD45B HEBP1 ATP9A CPSF7 WNT5A RHPN2 SLIT2 NUDT19 SLC12A7 RAB29 MKNK2 H3C11 MBNL2 TBL1X SDSL ECH1 BHLHE40 PPRC1 MICAL1 SPA17 MRM2 SH2D4A CLU SEC24D RABGGTB EIF3J YWHAB ESYT1 CETN3 NUAK1 ANP32A CDC6 SLC35B1 PICALM HSPA13 PAGR1 UPRT CCNO SQSTM1 ZNF281 EPS15L1 RHBDD2 SP2 GPHRA WASF3 MRPS35 CCDC137 TOM1L2 SPINDOC PNMA8A HSPD1 PHLPP2 PRKD1 ZNF317 PDZRN3 SLC4A7 KCTD11 HIBCH P4HA2 SOWAHC ZBTB24 UPF3B POLR3G PPP2CA TMEM138 STK35 AMIGO2 PIBF1 EGFL8 WDR54 DENND6A CNN2 TADA2B HSPH1 HERPUD1 ICOSLG RPUSD4 EFHD1 SUOX PSEN1 TMED2 MLF1 DUSP16 ZSWIM7 ANTXR1 UBE2N CACUL1 MAGT1 FAM228B HSPB8 PGF PAFAH1B2 FYN PPM1G MAP3K2 APH1B ABCC5 RBM38 GK BEX2 DCAF12 KCTD12 ABCF2 KANSL3 YIPF6 SLC26A2 VGLL4 CCDC117 STT3A LRRC42 TNRC6C IFI35 DNAJB9 EPHX1 C1D NFX1 SERINC1 SKIDA1 UNC119B TSEN15 SLC16A2 RSAD1 POLR1C CBR1 LRATD2 TRAM1 BPHL WBP2 OSTM1 COA7 TFAM MOB1A PDLIM1 SLC38A2 LDHA VPS29 RAB17 NSDHL GCLM SLC22A5 PWP2 PPIF HOXB9 MERTK N4BP2 RUNX1T1 POU3F2 EIF2S3 UTP14A UTP11 SIRPA PDIA6 TMEM37 ETS2 ZNF207 MGST3 MAP4K1 BCL7A CCDC127 HIKESHI CRELD1 FOXQ1 KPNA6 TMEM97 SRP14 TCF25 THYN1 UBE2G2 TAP2 GGA2 TUBA1A ZBED4 BST2 SEC61A1 PNP MRPL30 GATAD2A YBEY UFM1 TIMP3 MICB KLF9 CPSF6 MRPS30 TP53INP1 IMMP1L TCFL5 MAML1 CHSY1 KLHL42 PGRMC2 HDIP1 TDRP UCHL1 JADE3 BMP4 PDE12 SMPD1 TFAP2A RPN1 GOT2 RBM12 UCK2 PLAGL2 RBM15B SH3GL3 PSME3 S100A10 MKNK1 NR2F2 HHAT RFPL2 NUDC CALR FAM171A1 SOX4 ZNF747 CTPS2 ZBTB2 ATXN7L3B EIF4EBP2 DPH5 CDKN1A DHCR7 CRYAB SEH1L ZNF850 URB2 TSEN2 BACE2 RPS6KB1 SLC25A32 SNX25 SSR1 TPP1 PLOD1 PRDX1 KLHL25 PRPF38B COPS7B GNPNAT1 MYH14 CMTM4 ZNF770 MEX3D KRT18 CCNYL1 SLC22A17 KCTD10 MRPS23 ATXN1L HNRNPDL ORC2 FKBP4 HOXA9 FASTKD5 TENT4B TC2N P4HB AATF SMPD4 H2AC8 RRS1 TUBA1C ERO1B ADCY7 UBE2H DDOST DSC2

Column: elife-15550-fig3-figsupp1-data1.xlsx-Oxidative_Stress_Genes-Gene
Genes (60): OXR1 OXSR1 HMOX1 LHPP BNIP3 MSRA GSTZ1 MPV17 NUDT1 SOD2 CYBA DUSP1 PRDX5 TXNRD2 TESMIN PRNP SLC7A11 CCS MGST3 NME5 SELENOP SOD1 AOX1 GTF2I PRDX2 GSS GLRX2 SIRT2 CSDE1 NQO1 SCARA3 GSR PRDX6 PRDX1 APOE PTGR1 GPX1 FOXM1 EPHX2 GPX4 DHCR24 SRXN1 TXNRD1 FHL2 TRAPPC6A NCOA7 PXDN PDLIM1 HSP90AA1 PREX1 PNKP CAT GCLM STK25 ATOX1 PRDX4 BAG2 RNF7 PRDX3 GLA

Column: elife-15550-fig3-data1.xlsx-Geneset_mRNA_ATF6-Gene; elife-15550-fig3-data1.xlsx-Geneset_proteomics_ATF6-Unnamed_0
Caption: then normalized to that observed with Tg, allowing direct comparisons across the three genesets (**Figure 3—source data 1**)  Excel spreadsheet containing the RNA-seq and proteomic geneset data used to prepare Figure 3A–H.This spreadsheet contains 7 tabs including a Table of Contents, Geneset mRNA ATF6, Geneset mRNA XBP1s, Geneset mRNA PERK, Geneset proteomics ATF6, Geneset proteomics XBP1s, and Geneset proteomics PERK.DOI: http://dx.doi.org/10.7554/eLife.15550.011
Genes (32): SLC39A14 TMEM50B STARD4 MIS12 TMEM41B MANF GRM8 CRELD2 SETX SEL1L CRELD1 STC2 HYOU1 SGK3 TRIM5 ERP44 PDIA6 HERPUD1 ZNF165 UGDH PJA2 SLFN11 DDIT3 PLEKHA6 HSD17B7 HSPA5 CALR SELENOK P4HB MICAL2 DNAJB11 PDIA4

Column: elife-15550-fig3-data1.xlsx-Geneset_mRNA_XBP1s-Gene; elife-15550-fig3-data1.xlsx-Geneset_Proteomics_XBP1s-Unnamed_0
Genes (87): FNDC3B TMED9 FKBP14 HOOK1 SEC24D SSR1 SRP19 TMEM39A SPCS3 FNDC3A PGM3 SLC50A1 BET1 ARF4 SEC31A NANS GOLGA5 SLC30A7 SPCS2 LMAN1 ARRDC3 SRPRB ALG2 EAF2 ARFGEF3 FICD SLC1A4 ENTPD7 GALK2 ERLEC1 SHCBP1 GOLT1B DRC8 TRAM1 THAP5 MGAT2 RPN1 SLC33A1 SSR2 SLC10A7 UBE2J1 CREB3L2 GOLGB1 XBP1 ARMCX3 SSR3 LARP1B SEC61A1 DNAJC10 SERP1 LYSMD3 FBXO16 OSTC SEC11C HSPA13 DXO GFPT1 TMEM263 COG3 SEC23B ARL1 UFM1 SRPRA N4BP2 EDEM3 MAN1A1 FKBP11 PLPP5 TMED7 USO1 EIF2AK3 NUCB2 DNAJB9 DERL2 DNAJC12 EDEM2 STT3A SURF4 TMED5 ARFGAP3 MBNL2 ERO1B GLRX NFXL1 PDIA5 TMED10 DPAGT1

Column: elife-15550-fig3-data1.xlsx-Geneset_mRNA_PERK-Gene; elife-15550-fig3-data1.xlsx-Geneset_Proteomics_PERK-Unnamed_0
Genes (19): ATF6 GADD45A CEBPB ATF3 DDIT3 RELB CEBPG SLC1A4 NUPR1 ASNS WFS1 ATF4 YARS1 DDIT4 ATF5 TRIB3 CARS1 PPP1R15A WARS1
